Paper: PMC1402305
Gene lists read by software from the paper's tables and supplementary files (Rummagene). Names were converted to human gene symbols, whatever the organism studied; row order is not kept.

Column: 1471-2407-6-22.nxml--Unnamed_1
Caption: level, which appeared on the microarray, we chose representative genes (Table 1 and Table **2**)  List of primer sequences used for RT-PCR analysisIL11CDK11FRKp15CHD2CNOT3p57ELF3ACVR2BTNFSF15EGFRp27KRAS2FGF
Genes (27): ACVR2B BCL10 BHLHE40 CDKN1B CDKN1C CDKN2B CHD2 CNOT3 DUSP10 EGFR ELF3 FGF5 FRK IL11 ITGB2 KRAS MAP2K2 MAP3K12 MAP3K14 NODAL PPBP SYK TARDBP TGFB1 TNFSF15 TSC22D1 WT1

Column: 1471-2407-6-22.nxml--Genes
Genes (10): ACVR2B CHD2 CNOT3 EGFR ELF3 FRK IL11 KRAS MRPL28 TNFSF15
